Paper: PMC9241331
Source: Rummagene, which extracts columns of genes from supplementary tables. Genes are given as human symbols even where the study used another organism, and not in the table's order.

Column: 12920_2022_Article_1295.nxml--Gene
Caption: To validate the differentially expressed genes identified through RNA sequencing (RNA-seq), **1**  Primers used in reverse transcription-quantitative real-time PCR5′–3′ ForwardMVDHMGCS1FADS2LSSDHCR24S1PR2CCL1FCER1GPLCB4PLD1GAPDH
Genes (11): CCL1, DHCR24, FADS2, FCER1G, GAPDH, HMGCS1, LSS, MVD, PLCB4, PLD1, S1PR2
